Source: Rummagene, which extracts columns of genes from supplementary tables. Genes are given as human symbols even where the study used another organism, and not in the table's order.

Genes (6): IL17A, IL6, MMP9, IL4, IL10, MMP2
Column: ijms-23-05458.nxml--Gene
Caption: (YEASEN 11201ES08, Shanghai, China). The murine primer sequences used for qRT-PCR are shown in **Table 1**  Murine primer sequences used for qRT-PCRMMP-1MMP-2MMP-9IL-4IL-6IL-10IL-17ATNF-αβ-actin

Paper: PMC9141377
